Paper: PMC3086948
Source: Rummagene, which extracts columns of genes from supplementary tables. Genes are given as human symbols even where the study used another organism, and not in the table's order.

Column: v1.xml-Table_2-Unnamed_1
Genes (114): KIF4A, TPX2, ACTL6A, CDH11, SPARC, TOPBP1, MET, COL1A1, CCNB1, SLC20A1, NUF2, PLXNA1, MCM2, CKS2, HSPH1, MELK, FEN1, HMGB3, FSCN1, UHRF1, HOMER3, RAD51AP1, MTHFD2, THBS2, NUP107, SULF1, MSH6, COL11A1, SMC2, AURKB, CEP55, MTHFD1L, TOP2A, TBL1XR1, CTHRC1, MEST, FOXM1, UBE2T, LRRC8D, VOPP1, SLC33A1, ASPM, HSPE1, PTDSS1, PLAU, AURKA, SLC16A1, COL1A2, HPRT1, EFNA1, COL7A1, MCM4, TMEM185B, MFAP2, NUSAP1, MMP1, SPP1, ANLN, COL3A1, CENPF, BUB1B, SOX4, DTL, CKS1B, LAMB3, LRR1, KIF20A, RANBP1, ATR, AGRN, MARCKSL1, BUB1, U2SURP, CBX3, ZNF281, IGF2BP2, TTK, GINS1, DLGAP5, ECT2, SERPINH1, CDC20, APMAP, GMPS, TRIP13, PCNA, ATP6V1C1, SNAI2, TFRC, HSP90AA1, RFC4, ITPR3, PRKDC, PTK7, FZD6, DPY19L4, NEK2, CDKN3, SLC12A4, CENPA, FANCI, MAD2L1, COL5A2, DNMT1, VCAN, BIRC5, MCM5, ATAD2, LAPTM4B, MCM6, GMNN, PRC1, NETO2, KIF14

Column: v1.xml-Table_3-Gene
Genes (41): S100A9, TAGLN2, EVPL, KRT4, EMP1, COL7A1, LAMC2, DUSP5, CXCL10, SPRR1A, SPARC, CD48, COL1A2, COL3A1, KLK13, EGR1, CSTB, UPK1A, SLURP1, HPGD, RARB, KLK11, POLR1G, CSTA, APC2, FADD, HEMGN, KRT14, BTC, CST1, ADIRF, FOSL2, HLA-B, SPINK5, PRR4, CNN3, FSCN1, TGM3, CRCT1, CDC25B, PPL

Column: v1.xml-Table_4-Unnamed_1
Genes (6): SASH1, HPGD, MET, COL3A1, KRT14, COL1A2
